Paper: PMC11445209 (part 3 of 3)
Gene lists read by software from the paper's tables and supplementary files (Rummagene). Names were converted to human gene symbols, whatever the organism studied; row order is not kept.

Column: 18_2024_5449_MOESM1_ESM.xlsx-Targets-Unnamed_2
Genes (2128): XIAP, CCND2, CLDN19, ZNF436, CPLX1, LRRC3B, GLS, SPRR1B, IFNAR2, DEPDC1B, MAST2, YPEL3, DMC1, TMED7-TICAM2, ITGBL1, PRDX2, DSPP, ALDH2, OR7E24, HYCC2, TBC1D3C, ELL2, EPOR, VLDLR, ID2, H2AC25, AGAP9, SIAE, SLC25A12, GATAD2A, AKAP9, FAM3C, PROSER3, FUOM, MAFB, TUBG1, HYOU1, PTGR2, BCL2L1, MTSS1, CFB, PTPN1, SEZ6L2, MPRIP, ABCG1, PIK3C2B, KCNK1, BMP2K, TNC, ZMYM5, NDE1, RASSF6, TTC39B, H2BC8, NAP1L5, ISM1, ABI3BP, MXD1, WDR62, SLC16A6, PPP4R3B, PRSS58, ZNF843, FANCD2, RBM10, RTN4R, KYAT1, TRIB1, PGP, AMY1B, AMACR, AKAP6, DTYMK, BCL3, TSC22D3, CDH11, HIC2, DLC1, TGM2, JAK2, TTK, TFDP1, KNOP1, ZNF503, DNM3, EZR, RBBP6, MEGF6, DGKZ, NOL3, MOSPD2, CENPM, SPSB1, KLK10, TYRO3, USP13, BPGM, CITED4, CHST6, PBK, PTPN13, RASA4, STRIP2, HEG1, SUGCT, SLC45A3, MTCL1, SCAPER, CHST14, MME, CDCA8, SPTA1, COA1, ZC3H12C, ALB, KNSTRN, SH2D5, BIRC5, PDCD2, FZD1, ZFYVE9, WIPI2, CYP7B1, SMC2, PNISR, GPSM1, TRAF7, SLC44A5, KHDRBS3, PDE4B, OVOL1, CYLD, TRIM69, CKAP2L, CIP2A, CD9, ANXA8, SELENOP, HGH1, FOXO4, MOB3B, LOC101927345, HMGA1, C5orf46, HECW2, STMN1, SPATA22, SNCG, CLIC3, CRABP2, CDH2, MINDY1, OBSL1, NLK, HLA-DRB4, TBC1D3B, HAS3, SYTL2, TUBE1, ULK4, PIMREG, LILRB4, SLC29A2, MGAT4D, ACSL6, ABCA8, SPAG11A, ANKRD30B, PCNX4, RIC1, CLSPN, SEC22C, MRPS34, FAM169A, GBP2, GPM6B, CITED2, PPFIBP1, CPVL, AGFG2, HACD1, CCL28, IVD, HMGCLL1, SESN3, LTBP2, ZGRF1, PM20D2, DYNC2I2, ZBTB44, CHST7, ZBED2, TMEM47, PGBD5, DIS3L2, PERP, MRS2, DHFR, SPRY4, KRR1, PEX3, DNAJC13, ST6GAL2, ALDH3A2, HPGD, OTUD7A, POTEH, LPIN2, NTN4, MYH11, PGBD2, IFIH1, HSD17B2, GTPBP10, POLA2, MIS18A, CSE1L, MGAT5, TRIM49B, RNASE7, KRTAP2-3, CDCA2, SZRD1, SHCBP1, ACTC1, NRAP, PRR11, LRCH3, SACK1D, TP53INP1, ALG5, BRCA2, BRAP, NOCT, STC2, CDK10, UGT1A8, MIOS, GPR107, BTG1, GPC6, LRRN1, ETV5, IRAK2, LY6E, CFI, BACH1, ADCY6, UACA, ARHGEF7, CD86, PLOD2, SLC7A11, INAVA, ASTN2, CFLAR, TPMT, DNAI4, IRAK3, ATP8B1, RNASE4, SEMA4F, EXD2, HABP4, ZNF780B, ERI1, ACAT2, CA8, DUOX1, RPL36A, FAT2, FRY, AKT3, HLA-E, NACC2, MAPK6, IVNS1ABP, CLCA2, SPACA9, AAAS, BTN3A3, AMY1A, MSI2, BTN3A2, NR2F1, EXOSC9, STAMBPL1, UGT1A7, MYCL, SYNJ2, GNAQ, MCM7, CD302, ACSF3, LPXN, DMAC2, SV2B, H2BC6, CCN2, TM4SF20, CGN, CTPS1, HOXA1, COL4A2, NSD2, SCAMP4, SRD5A3, ZNF688, CEP85, HUS1, CIZ1, HSPB8, TMEM127, HSD17B6, CENPV, TEAD4, MCM10, CLN6, STOX2, BBOX1, RNF207, TBC1D3, ARGLU1, SYTL4, UHRF1, ZEB2, ASB6, RAB12, NDRG1, NEIL3, TRIM49C, HECTD2, RAD23B, ST3GAL6, NAT16, SPRR2B, ZNF451, PHGDH, MGP, DSG3, EFCAB7, MRPL12, MED26, FAM76B, NFYB, GTF2H2, DHRS13, NPL, ANK1, TSHZ2, WDR46, IQCF1, TRADD, RAPH1, RAD51D, METTL15, VWA8, ADAMTS17, NHLH2, TJP3, TMEM97, DLX4, CEP78, PIP4P1, HMBS, MSX2, UGGT2, BDP1, ADM, JAG1, SPATA6, MTHFD2L, DGKH, CYB5B, SENP2, LOC100653049, DRP2, MEIOC, NUP62, CDK9, CDC7, TIPE1, GJC1, RAD54B, BDNF, TBC1D24, GINS2, PSG6, DCLRE1C, KRT16, PTGER4, PBXIP1, CTSC, STXBP6, ZNF711, C1orf74, CLDN18, COQ8B, POTEG, CADM3, KRT10, CEP152, TMEM80, GNG7, TNFSF9, SCLY, CCN1, LETM2, SLF2, AP1AR, SMAD5, RFT1, IGFBP3, CFAP46, HMMR, WWC1, ITGAL, SERPINA3, VNN1, SLC10A2, MED13L, PENK, MCF2, RAD51AP1, GLMP, GCNT1, TAL1, TCF4, PHPT1, EGFLAM, DPP10, SPRR3, IKZF4, LPAR1, PTGS2, SEC24A, CRIM1, GPR88, RHOF, NSD1, GARRE1, LACC1, TMPRSS15, SCAF11, PLK1, IDH1, SKA3, MAP7D2, PHLDA2, PROS1, IFI30, TAP2, SERPINH1, TNS1, MARCKS, COL4A3, DUOXA1, ZNF496, TMEM158, MCM2, UBE2C, IFI16, KRT4, STX12, WTAP, ATP8B3, FXYD3, FSTL1, MCM6, MCAM, UGT1A3, ZNF10, WNT5A, SMG7, IL6ST, SENP6, ARHGEF40, ANKRD1, HELLS, PTMA, ZNF585A, PHF19, TRA2B, ADAMTS6, CCDC124, DALRD3, TMEM160, KIZ, FAXDC2, IFRD2, STIL, MICB, CELF2, PDS5B, ZWINT, TMEM40, PLAU, SFRP1, MTA3, EXOC7, TP63, PCDH17, SKIL, ATAD2, LRCH4, PA2G4, BKGD, TGOLN2, KRT18, PALMD, CCDC136, EPN1, CTH, ANXA9, ASF1B, ARRDC3, DHRS3, POTEJ, DCN, STAG3, ALG12, HECTD4, GJA5, SVIP, TM7SF2, PDK2, FAM111A, COLGALT1, INHBA, PHLDB2, IFNA7, MAP3K7CL, ZMYM2, PANX2, PHF11, SRGAP2B, PRLR, RHOBTB3, CEP55, OSGIN2, HDAC9, MTM1, DAP, SPINK13, SSR3, RSL1D1, DNAJC21, TCEAL3, IFI27, GMNN, CFH, SPINK1, SYDE1, B4GALT5, FAM107B, CHST2, NEBL, SAMD4A, KAT2B, ZNF750, SLC2A14, TGFB2, KRT6B, GLI2, HES2, AKAP12, IFI44, AKR1B10, ABCA12, CFHR2, SMCO4, RIPOR2, SLC1A3, DENND4B, AGAP3, TINAGL1, IL1R1, BTD, DNAJC6, DENND4C, SH3TC2, ITGB8, PKMYT1, NDC1, CSRP1, NDUFC2-KCTD14, OR1E2, ZNF335, PIK3R3, CTSS, DNAH11, HRCT1, KIF2C, NAA25, AKR1C1, QNG1, CASZ1, MSRB3, NBEAL1, AURKB, TUBB6, PACRGL, COL2A1, MYADM, DST, SFXN2, CHD2, EFCAB11, WDHD1, LOC102724117, GUCA1A, ABI2, SLC39A8, ELF3, SIM2, SOX4, IDH2, SMARCA4, CAPN6, MMP28, BRCA1, PDLIM7, COL12A1, KCTD15, TECPR2, ZBTB14, ANKRD2, CENPH, GYS1, MDFIC, SRD5A1, SOX9, SAMHD1, USP20, TREX2, PIF1, EFEMP1, MAP2K3, TAGLN, LAMA4, AKR1C2, LIFR, GEN1, AMOTL2, RAB11B, BUB1, QSER1, DECR1, FOXQ1, ADGRG6, HPF1, ANKFN1, SNX5, CCND1, TRMT5, SYT8, PECR, PMP22, S100A9, SLC37A4, USB1, FRMD6, USF3, SVIL, ADAD1, APOL2, ULBP2, LONRF3, H2AC6, SPC25, ATP6V0A4, SGO2, A2ML1, MAD2L1, SLC7A1, TRIM6, THBS1, CLEC3B, NAA40, RFTN1, EIF2B5, NEURL1B, ARSD, CRY1, SPARCL1, LIMCH1, PROM2, ATXN1, SULF2, TRIM15, NDUFB7, MITF, SOD2, RELB, B4GALT4, SLC6A14, ZNRF3, MCPH1, TTC12, LAMB1, DBF4, IQSEC2, PDE5A, ZNF224, C1orf159, NF2, CCDC150, TACC3, KIF20A, NKX3-1, SULT1E1, DYNC1H1, DAP3, PHLDA1, YTHDC1, KDELR3, CST6, GNAL, H2AZ1, CREB3L2, PER2, ZNF101, PARVB, ZBTB1, CDC42EP3, ZNF385B, MAN2A1, ROS1, UBE3D, FAM110B, INHA, SHISA9, TPM2, ARK2N, CDCA7L, ID4, NABP1, EXT1, SORBS2, S100P, WDR4, CENPK, ZNF169, TCOF1, ISYNA1, KCNT2, FBXO4, SLC6A13, SAE1, CHST3, DNAJC12, ADAMTS1, DDX11, ARLN, UGT8, ZNF518A, ST6GAL1, ZSCAN16, CEP128, KLK3, RNF2, SLC2A3, ADGRG2, MYOT, CARD6, DNAAF5, N4BP2L1, ENTREP3, AGK, METRN, AGPAT3, MZF1, SPN, RHOV, ZYX, C5orf63, MYORG, TRMT1L, PLGLB2, ACTR2, CYCS, ABCB1, CCNL1, SH3RF1, TAS2R50, ARHGEF28, RDH10, GINS1, WNT10A, SCARA3, MAP9, DOP1A, RASSF7, POLQ, HELQ, TEF, ELOVL5, WEE1, PABIR2, PGAP1, GTSE1, KMT5C, PSG4, FBXO32, RHOT2, RARRES1, ASAP1, PIN4, SLC4A10, ECPAS, LRRIQ3, OPN3, CKMT1B, ADGRV1, TMEFF2, RBM6, EHF, SAMD9L, H2AC8, FAM111B, KRAS, DYNLT2, SLC44A2, SKIC8, IL1A, TEAD1, TICAM2, CDKN2C, CSRNP2, GALNT15, SLC25A29, NR4A2, PDGFRL, FOLR1, PLPP5, SLFNL1, SSX2IP, ACTN1, BLMH, MPEG1, THNSL1, CPAP, QSOX1, SPATA18, PCOLCE2, CLIC5, ZCCHC24, ZNF320, SLC35E1, DBP, ATP1B1, TRMT13, CHML, ACOT7, SAMD1, E2F7, SHMT2, SLC7A8, GPNMB, ALOX15B, ICMT, SERTAD4, KCTD14, RRM1, DAW1, MMP16, PCDHB10, HYI, TMPO, MEAF6, USP37, SPRR2D, STING1, UGT1A5, CDK1, B4GALT6, FBXL7, PSG5, PTGDR, CDC25A, RYR2, MAP6D1, MCTP2, RPL10L, ORAI2, MET, RASAL2, PLK4, GKAP1, SH3TC1, YME1L1, S100A7, DMGDH, CARMIL3, CD14, XPNPEP1, FUT8, CXCL1, HCK, TMC5, C6orf132, PLD1, HSPG2, SLC4A4, OTOS, CCDC80, FBN1, CXCL14, CEP126, CR1, ESRP1, ITPR1, GATA3, RBM12, PCNA, SLC22A3, LMF1, GCAT, PAPLN, BCL10, CHI3L2, UGT1A6, SPDL1, ZNF789, PCDHB14, AASS, KIF14, DNMT1, CFAP92, YBEY, SORCS1, NTMT1, SFXN5, BARD1, FIGNL1, OLR1, ANKRD6, BBIP1, RNF182, RCSD1, SEC61B, ARL17B, LMNA, ZNF785, PEAR1, IL1RN, TLE3, FOXRED1, CLTRN, FSCN1, CD69, ARHGEF17, MYBL1, ARHGAP29, OR7D2, RFC3, STARD8, GAS2L3, PRR5L, DDX39B, BACE1, ARSJ, LMNB2, ZBTB8B, TELO2, GPRC5C, AMPD3, FLRT2, ARHGEF4, GAREM1, ACOT8, AKR1C4, PHYHIPL, DCAF1, HLA-DRB1, CROT, NUAK1, ARHGAP28, COLEC12, PLCG1, RFPL2, CNPY4, ZSCAN31, PDE4A, CCPG1, ZNF273, RACGAP1, STEAP4, SLC28A1, PHF3, RRP12, ZNF333, MARCHF8, ANLN, AK2, CCNB1, DNAJC4, PIN1, CEP164, CDCA7, ZNF546, CCDC171, BAK1, CAMK2N1, NPHP1, TOX2, PSMD9, NIPAL3, ZNF680, IGF2BP2, ABCC2, NECTIN2, DPH2, ITGB2, EMP2, SERPINB2, FGFR3, SERPINB13, ATP1A4, CLN8, FN1, BICC1, TRA2A, TRIP13, USP28, IGFL1, CNOT2, CAVIN2, MGAT4A, YARS1, THSD4, LYPLAL1, TSEN15, CDK6, COL8A1, CFAP91, UQCC2, KCNC3, PPIL6, KLRC4, ADISSP, KLRC3, GNPTAB, CKS2, MATN3, UBE2D4, CLDN7, ELL3, RAB7B, TENT5A, NEURL1, MUC5AC, ANKRD12, DMD, TNFAIP6, FGF2, KMT2C, CDK18, SNRPB, AKR1C3, SELENBP1, MYO6, TAS2R10, CLU, VIL1, MAN2A2, ST3GAL3, SLFN13, TROAP, RAD51C, MAP1B, TRABD, CYP39A1, CPNE2, IBA57, MIER3, RABL6, CTNNAL1, CCR6, CRLF1, ZNF608, ZXDB, UROD, PDK4, MAN1A1, CXADR, FTO, LOXL2, RUMY3, ZNF107, ATXN3, DSC2, PRKRIP1, WDR5B, KRT7, IQGAP3, SNTG1, PAK6, ETV6, PDLIM4, VSNL1, MELK, SNN, EGFL6, GOLGA6L9, IFT74, ARL14, SPECC1L, TMEM64, TDRKH, AMY1C, TBC1D3D, SVEP1, PABIR1, KIF18B, ARX, KRTAP4-8, PLAAT2, BDKRB1, CYP4F3, REL, SRSF12, KLK5, LZTS1, TMEM139, KLHDC10, GPR161, ATRNL1, TBC1D3H, PRICKLE1, KRT13, CYP20A1, ATG7, SFXN1, TRUB1, APOBEC3A_B, RCCD1, POLD4, FEN1, ALPG, CD226, PTH2, SAA1, ORC6, PRSS23, ZDHHC11, NPIPB15, H3C10, SPRED1, KRT15, GK2, SMIM7, AREG, GLIS2, ARL17A, UBE2S, NAB1, ZNF808, MTIF3, CYP2U1, ULBP1, USP1, RYR1, GAS6, MVD, ZNF736, GRK5, OAS1, ZNF506, RAD18, BMP2, EVA1A, ASPM, TMT1A, BTNL3, PPM1H, TNRC6B, ASPHD2, USP42, RAB23, MTPN, MPZL2, VCAN, FZD2, JPH1, RAB5A, KIAA0513, RNF34, PNLIPRP3, BRPF3, PLXNB1, COX7B, ADIRF, PARVA, AQP3, ACYP1, RFC4, BLNK, TRAM2, COXFA4L3, ZNF555, KIAA0040, SPCS3, TXNDC5, KPNA2, SGK1, RNH1, ADAMDEC1, TMEM171, PSME1, BBX, LEMD1, TRIM42, MID1, HACD3, MCM3, SPINK6, PLAC8, MMRN2, SERPINE1, SKA1, MACF1, ZNF302, ALDH3A1, RBM47, RRP7A, FANCI, CDH4, UPK2, TP53I13, TAB3, TMEM120B, COTL1, CARMIL2, MYL9, RECQL4, CCNF, DDX39A, AMY2A, CCNA2, CAVIN1, CCDC174, HIVEP2, PDK1, FANCB, F12, MATN2, KLHL7, PALS1, SMPDL3A, CTLA4, TPX2, CHMP4B, LARP7, DDR2, DHCR7, GPR180, NRCAM, SPARC, TBC1D3E, FOXM1, BTBD8, NIFK, TFEB, CENPL, IDI1, SPAG5, CXCL3, SLC46A1, BCAP29, DSG4, ZBTB7A, SSBP2, NR2C2, TBC1D1, CMTM7, YPEL5, UBE2T, SERPINB5, KIF4A, MKI67, FDPS, BCHE, TUFT1, ZSCAN1, CCN5, LY75-CD302, UQCC5, TINCR, EPHA4, ATP13A3, JUNB, PWWP2A, SEMA5A, PDCD4, DDAH1, FLCN, FAM219A, GNG11, TRIM49, TBC1D3I, KLK2, DAPL1, POTEF, CWC25, C14orf93, CRACD, NUDT12, SLC25A15, TUBA4A, MAST4, KLHDC1, TRIO, DENR, COQ7, PPARA, NIN, SLC30A5, SYCP2, NUF2, TMEM212, ZNF398, ALDH1A3, H2BC10, PMEPA1, TOP2A, QPRT, IL31RA, G2E3, CPXCR1, POLH, CALB1, NCAPH, NFE2L2, ZNF672, NOS1AP, C4orf46, KRT24, POFUT1, SHC4, RNF150, KLF9, DIP2B, MND1, HS3ST3B1, GRK6, CDC6, TRAFD1, OSBPL5, DNER, GGH, SP100, KCNB1, ZBTB43, ARHGEF37, ORC1, NOTCH3, ANAPC16, MED16, DIAPH3, EPS8L1, EPO, SAA2-SAA4, WNT16, EPPIN, MTFR2, TRMU, SMAD7, RSAD2, PCSK1, GANC, CYP1B1, CLEC4M, AFP, HSD3B1, EVPLL, AP1S3, POTEM, ARMC8, NT5DC3, CDKN3, PIERCE2, RRBP1, POLE2, H2AX, CAVIN3, TMEM63A, CLK1, BET1L, GLDC, FASTKD2, FZD7, EME2, NR3C2, DHX37, FBXW7, ECT2, GRAMD2B, CENPU, AXL, DUSP1, EXO1, CDT1, ZDHHC18, C3, CLDN1, GSTM5, NUSAP1, DUS4L, IL9R, PDXK, PEG10, CENPE, LOC102724334, ITGB6, AZGP1, CREBRF, NCAPD2, LHFPL6, ALPK2, TAF1B, DUSP9, TCF19, SPRR1A, TC2N, NFKBIZ, SLC9A9, MTHFSD, ZEB1, PRC1, UGT1A4, ATF7IP2, RASEF, CCNG2, TCF7L1, COL5A2, TCEANC, LRR1, ZNF367, KRT80, ITGA1, SRGN, HACL2, GOLGA8A, TLCD4, PRKD1, NBR1, SOX13, TSPAN32, SGCD, PRIM2, WNT8A, LRRC66, EHD4, DENND5B, GALNT3, CKMT1A, GPR4, KLHL41, UGCG, ZNF420, FANCG, CLDND1, CCDC88A, PDGFD, CHEK1, SH2D4A, PRR16, GTF2H2C, SOCS1, NFKB2, ZDHHC11B, BST2, PHF21A, NT5DC4, PRXL2A, RTKN2, MAML3, LYRM7, MLLT6, NAP1L2, VCF2, ACAP3, TMEM39A, MED22, ERCC6L, NARS2, BORA, DTL, SNX24, EBF4, C20orf173, ETFRF1, DEPDC1, CRYAB, DPF3, TMSB15A, ING3, SMIM30, USP39, TBC1D3G, SAPCD2, TFPI, COL4A4, ZNF655, KIF15, UBE2J1, ARHGEF26, SETD2, NAV1, TMEFF1, TBC1D3L, NMNAT2, CENPA, TIMM10, CCNB2, CX3CL1, KRT1, CPE, IRF6, BAIAP2L1, CD1D, DCAF8, FBXL8, ATP4B, CCDC18, METTL25B, ASB14, PLCB4, GPBP1L1, RNASEH2A, RRAGD, CDC25C, ALDH3B2, TMEM201, MYPN, TYMS, LITAF, C1orf116, SLC16A4, SYNE2, WFS1, RFC5, SLAMF7, SH3YL1, CIT, STPG1, SORBS3, FAM162A, CETN3, ABLIM3, TMEM119, STON2, SPAG1, MYLK4, EVI2B, RAB3B, DAB2, DUSP4, PCMTD1, CXCL8, DUSP6, LDLRAP1, BAX, FOXK1, FGF9, EPB41L2, EXPH5, SLC1A4, HMGA2, TSPAN15, SLC20A1, SPIN3, USP5, BTC, TENM3, TMEM204, INSIG1, ARHGAP30, EGR1, RTN1, ASAP3, MEIS1, REEP1, CDH6, LCN2, ZMYM3, GABRR1, CPPED1, PTPN21, PXDN, AFG3L2, RARA, FGFR1, LILRA5, LIMA1, GALNT14, PHTF1, SKP2, H2BC12L, CDK14, H2BC5, POTEE, USP6, PVR, SPOCK3, FILIP1L, TBC1D12, PCF11, NADSYN1, ICAM3, TAOK2, CEMIP2, CDON, PUM3, LMNB1, TWSG1, ZNF783, CCDC97, ESRRG, GTF3C5, ZNF738, ZNF254, SCHIP1, NCOA7, NDP, THRA, CXCL2, H4C6, UNC93B1, LAT2, SLC7A6, GAS1, HSP90B1, C1orf52, SSTR2, MTSS2, CAP2, DDIAS, RNF41, POC1A, DNAJC22, CFHR1, OSBP2, FLVCR1, NCAPG, NPEPL1, OASL, AMELX, PRR15L, TYSND1, TBC1D3K, KRT34, GNL1, OMA1, IFITM10, NR0B1, PACC1, RMDN2, AP4E1, CA12, POFUT3, COL4A1, ODC1, EZH1, GJB5, TSPAN2, SPC24, MED8, CBLB, KRT8, AURKA, CCNE2, DAAM1, COL28A1, RGCC, MYOCD, MCC, ZNF141, PNRC1, DYRK3, CSTA, UBASH3B, MT1F, KNL1, B3GALNT2, TTC9, MGLL, FSTL3, APCDD1, TYMP, RABGAP1L, DUSP10, CEP44, SGPP2, LRRC14, NEK6, HBB, NEMP1, BDH2, MFAP5, PRUNE2, FLNA, KLK11, TNNT3, CALM1, TUBB3, MTURN, SLIT2, RBBP7, EXO5, H4C3, SRSF5, LLPH, NUDT10, PSIP1, PRKD2, SPAG11B, PNMA2, AFF1, PSG3, HTR7, STK10, PIAS2, RIMS2, ABCC9, PARD3, RPL22L1, IFIT1, BCL2L11, ANKRD28, IGH, EMC9, WDR18, LSM3, AP5Z1, SMCR8, ANXA8L1, GOLGA6L4, UGT1A10, DENND2C, CALM2, PRAG1, SQLE, ALCAM, VWA3B, KIF23, PLA2G4A, ATP13A4, SOBP, KIF21A, MRPL43, NEK2, ARMCX4, PDZD2, C12orf75, MSTO1, RIMKLB, PPP2R2C, SIRT6, S100A14, UBE2D1, DFFA, COL17A1, ADTRP, PKP4, ZBED4, SLC2A12, SP1, CDK11B, PCLAF, TRIL, RHOU, SLC25A23, TMEM63C, C5orf15, STOM, LIG1, BRIP1, ZNF292, PASK, CHD6, AMIGO2, IL33R, TSPAN3, HAUS7, NEGR1, H4C8, OIP5, ZNF32, SSBP1, S100A8, CSGALNACT1, CA1, PCDH7, MTFR1L, MATR3, RALGAPA2, B3GALNT1, ELF1, OR1E1, SMARCA1, DMAC2L, CTSF, TXNDC11, TBC1D3F, CHORDC1, HEXB, RUMY1, TMEM268, ATP1B3, ST6GALNAC2, PROSER2, TNPO2, TMEM116, PLN, NCAPG2, STRA6, TIMELESS, DERL1, SEMA6D, EEF1A1, PCSK6, LOC100996709, GREB1, F3, FXYD5, GMPPB, KDELR1, OGFOD2, TXNIP, TMEM209, SUV39H1, HMGB2, PLA2G15, MAOA, CDC14B, PLGLB1, HDAC7, MAP3K20, RBM28, SMC4, PRRG2, CATSPERB, SLC6A15, RAD51, PXMP2, LRRC8C, LOX, NASP, SPTLC2, TBXA2R, ERG, GDF15, FRMD4B, PFKM, RPL39L, LPAR6, RNF167, NT5E, RIN1, ABHD2, AKAP13, BANP, UGT1A9, PSG9, RHOC, H2BC12, ADAMTSL4, INPP5D, NUDT15, FADS1, VPS13C, L1CAM, TDRD9, MMEL1, SEC14L2, SLC35B4, SDCBP2, SERPINB3, POLD1, TEX9, PIK3C2A, PLEC, ALPP, KIF11, CNR1, DUSP16, TPTE, CLEC2D, TRAF4, USP7, TUBB2A, SERPINE2, FBXO5, ARK2C, H1-0, RIMS3, SHB, FYB1, SLC25A25, IL1B, VPREB1, MINDY3, ZNF326, FMN2, N4BP2L2, NAV3, TGM4, LPAR5, SLC2A5, HS6ST3, MCM5, DOCK5, EMC7, DSCC1, C1orf21, EXTL3, RCAN1, CPEB3, POTEI, CRELD1, SYNPO, ELAVL1, NALCN, FOLR3, CDKL2, KCNH5, AKAP10, MSANTD3-TMEFF1, GADD45B, RUMY4, TPD52, CNN3, PTPRJ, C9orf40, RNF128, FBN2, WWC2, EXOSC7, HJURP, MAF, LURAP1L, IRX5, C2orf68, KLHL24, CCDC85C, CREB5, KIF20B, PRKACB, TK1, EIF1, NUP210, CDK16, CHM, MNS1, NDC80, BAG1, BLM, OCLN, SRRT, MYBL2, UGT1A1, PSG1, NID1, CDHR2, E2F1, POLR2A, YPEL2, GPR108, USP53, ERBB2, MAGED1, MAN1A2, EHD1, CFAP251, SH3BGRL, DMXL1, DIPK1A, FBLN5, ZNF780A, GPIHBP1, AGAP6, ENTREP1, POF1B, TMEM67, FYN, AMY2B, SYNE3, AFAP1L1, TNFAIP3, TAFAZZIN, OR2H2, NECTIN1, DLX1, COL1A1, APOBEC3A, DLGAP5, IVL, EGFR, SNRNP200, BUB1B, S1PR1, RUFY3, RAD1, CENPN, TOP3B, THEM6, CDK2, LRP8, SUGP2, FRAS1, NLGN1, FIBIN, PRMT5, GNRHR, CENPW, IRX3, SSTR1, SFTPB, SBSN, TBX18, ELOVL6, LENG1, TPM1, EPCAM, ILK, UNC5B, GLS2, PIK3R1, CDC20, TRAM1L1, KLK7, NCBP1, RHOBTB1, KLHL21, ACSL3, KDELR2, GTPBP6, ATOH8, SETD3, CLCN5, HS2ST1, CDC20B, HMGB3, DDX27, PAPPA, PARD6A, SYDE2, HMGN2, LYN, STC1, NFE2L3, CHST13, RUMY2, MYO1C, MALT1, TNFSF10, CIBAR1, FZD5, FTH1, SLC37A2, TRPC3, IFNGR1, TMEM54, PATZ1, IQCJ-SCHIP1, SEC61A2, CD209, TRPM1, BPIFA1, ZNF846, PARP16, IFFO2, ZNF626, ANK3, SLC60A2, TNFAIP2, ESPL1, DUT, HES1, LAD1, DACH2, DLX2, ASPH, ZFP36L2, CDCA3, PSRC1, PDLIM2, DYRK2, SDK1, MAGEB6, PDE4DIP, SPATA24, CNTN1, BIN1, LTBP1, RABEPK, SIDT1, CCL20, SMIM14, PRTFDC1, INTS4, WFDC8, AFDN, CYSLTR1, CENPF, FAM241B, SAA2, TUT7, ITGB5, CALU, ADH1B, SLC16A7, AFG2A, PTPRZ1, PCDH9, TNNT2, UBE2J2, DIP2C, RRM2, WTIP, SLC26A7, RICTOR, DCK, TCEAL2, SAMD9, PDE4D

Column: 18_2024_5449_MOESM2_ESM.xlsx-XPO1_cargos_x_Apoptosis_x_YAP-Unnamed_0
Genes (38): RNF41, ESPL1, SOD2, PHLDA2, GRK5, PDCD6, S100A9, MCM2, CARD6, PDCD2, CTSC, PDK1, BUB1, PDCD4, BAX, FOXO3, TRADD, RNF34, TFDP1, DLC1, DFFA, BUB1B, BCL10, CYCS, PPID, TRAF7, USP28, BAG1, CHEK1, NOL3, RASSF7, DAP, S100A8, DAB2, CLU, KRT18, UACA, NEK6
